Paper: PMC9684726
Source: Rummagene, which extracts columns of genes from supplementary tables. Genes are given as human symbols even where the study used another organism, and not in the table's order.

Column: DataSheet_2.docx-0-gene
Caption: PRS model, and “coef” indicates non-zero regression coefficients derived by LASSO regression analysis ( **Supplementary Table 2**)  Click here for additional data file
Genes (106): ACAN, ACHE, ADAMTS10, ADAMTS14, ADAMTS15, ADAMTS16, ADAMTS18, ADAMTS19, ADAMTS2, ADAMTS20, ADAMTS4, ADAMTS7, ADAMTS8, ANG, BCAN, BGN, CD44, COL14A1, COL15A1, COL4A1, COL4A2, COL4A3, COL4A4, COL4A5, COL4A6, COL5A1, COL6A1, COL6A2, COL6A3, COL8A1, COL9A2, COL9A3, CSPG4, DAG1, DCN, EGFLAM, EVA1C, FBLN1, FBLN5, FGF9, FN1, FRAS1, FREM1, FREM2, FREM3, GPC2, GPC3, GPC5, HAPLN1, HAPLN2, HMCN1, ITGA10, ITGA2B, ITGA4, ITGA5, ITGAM, ITGAX, ITGB2, ITGB6, LAD1, LAMA2, LAMA4, LAMB4, LAMC2, LOXL2, LOXL4, LUM, MATN1, MATN2, MEGF6, MEP1A, MEP1B, MMP1, MMP14, MMP17, MMP21, MMP7, NELL1, NELL2, NID1, NID2, NPNT, NTN4, OGN, P3H1, POSTN, PXDN, SEMA3B, SERPINF1, SLIT1, SLIT2, SPARC, SPARCL1, SPOCK2, SPON2, TENM1, TGFBI, THBS2, THBS4, TIMP1, TLL1, TNC, UNC5A, UNC5B, VCAN, VWA1

Column: DataSheet_2.docx-1-Gene
Caption: PRS model, and “coef” indicates non-zero regression coefficients derived by LASSO regression analysis ( **Supplementary Table 2**)  Click here for additional data file
Genes (10): ACHE, ADAMTS14, CD44, COL4A4, FREM2, MMP17, NPNT, P3H1, SERPINF1, TLL1
